Paper: PMC3830863
Gene lists read by software from the paper's tables and supplementary files (Rummagene). Names were converted to human gene symbols, whatever the organism studied; row order is not kept.

Column: BMRI2013-495319.nxml--Unnamed_0; BMRI2013-495319.nxml--Formulation; BMRI2013-495319.nxml--Formulations_code
Caption: All tablet formulae showed (**Table 5**)  Comparison of physical properties of all formulationsF1F2F3F4F5F6F7F8F9F10F11F12
Genes (10): F11 F5 F10 F3 F9 F12 F2 F7 F8 ATP5PF
